Paper: PMC4471287
Source: Rummagene, which extracts columns of genes from supplementary tables. Genes are given as human symbols even where the study used another organism, and not in the table's order.

Column: tp201556a.nxml--Gene
Caption: state, an idea that is well supported by many other genes associated with NDDs (**Table 1**)  Examples of well-known genes and genetic loci implicated in ASDs and/or NDDs with reported effects on proliferation or differentiation in NSCsFMR1MECP2TSC1/2ADNPDLL1CTNNB1SMARCC2TBR1CDKL5PTENCHD8ARID1BPOGZSUV420H1EIF4ESHANK3NRXN1NLGN4X16p11.2 CNV1q21.1 CNV
Genes (17): ADNP, ARID1B, CDKL5, CHD8, CTNNB1, DLL1, EIF4E, FMR1, KMT5B, MECP2, NLGN4X, NRXN1, POGZ, PTEN, SHANK3, SMARCC2, TBR1
